Gene lists read by software from the paper's tables and supplementary files (Rummagene). Names were converted to human gene symbols, whatever the organism studied; row order is not kept.

Genes (54): CDK6, CFLAR, JUP, LAMA5, NTF3, RRM2, HSPG2, MET, AGRN, CCNG1, PTGER4, RHEB, BDNF, ITGA6, CKS1B, EIF4EBP1, JUNB, DUSP1, ITGB4, HDAC1, LAMB2, FOS, YWHAQ, PRKAA1, TCF3, AKT3, ACTG1, PPARG, SDC4, ID3, MYC, NKX3-1, TUBA1B, PDGFA, MKNK2, YWHAH, NF1, DUSP4, CDH1, RAP1B, IL6, CYCS, BRAF, FH, LAMB3, GNAS, EIF4E, NFKBIA, DAXX, MAPT, HIF1A, SLC2A1, MAP2K3, NCOA4
Column: 12864_2019_5970_MOESM2_ESM.xls-Supp_Table_1-Unnamed_4
Caption: higher relative dispersions, and genes with log ratios of normalized counts > 4 (> **2**)  Table S1. Basic pathways and Cancer-related genes. Table S2. Four patterns of DEGs. Table S3. Key DEGs of sub of KYSE-180 12Gy. Table S4. Disease ontology of 1.5 fold DEGs. Table S5. KEGG of DEGs-obtained. Table S6. Key DEGs of bulk cell. Table S7. qPCR primer sequences of mRNA. Table S8. The enrichment GO analysis of four patterns of DEGs. (XLS 302 kb)

Genes (89): CEP126, ALS2CL, SLC5A3, MT-ND4, TARBP1, TAF1D, CFAP54, ZNF780B, LENG8, SLC16A14, GOLGA6L9, H6PD, SLC38A6, APP, BRAF, TRAPPC12, DYNLL2, PARP14, MED13, ENC1, CFLAR, CALR, BMP7, GABBR1, NF1, RHBDF2, GNAS, PZP, TGOLN2, MEGF6, NFE2L1, RPLP2, KMT2C, TMEM212, MLLT6, FLYWCH1, SEMA3A, DHRS11, NFE2L3, NAV2, IVNS1ABP, PET100, SETD5, MT-ND6, IFI6, LAMP1, ASTN2, UBN2, ANKRD11, PIGS, PMEPA1, RILP, PDGFA, TMEM45A, MAB21L3, TAF15, PCF11, CARS1, RPS28, ARGLU1, SULT1B1, TAF4, NBAS, RAB11FIP4, TNS3, PPIP5K2, TNRC6B, PIEZO1, RPL12, KDM2A, HNRNPL, GTF2H2, FAM228B, CRIM1, SCRIB, APBA2, RPL26, ARL17A, SEMA3B, MICOS10, POLR2J3, LRRK1, HIC2, BLTP1, MAB21L4, CD24, DHX36, ENPP5, VPS13B
Column: 12864_2019_5970_MOESM2_ESM.xls-Supp_Table_2-Supp_Table_2_Four_patterns_of_DEGs

Genes (98): NAP1L4, NTAN1, KGD4, ABCF1, CCDC92, PYCR3, RRN3, ZNF623, PSMB3, B2M, UPK3B, CWC25, HLA-A, ARHGAP27, MARVELD2, ARHGAP11A, PRPF8, MAPT, TCF20, BFAR, ABCC1, DNAJA3, SSBP1, AGK, SPC25, TUBGCP5, HMOX2, DDR1, CEP170, TJP1, RPS17, DDT, LY6E, MRPL45, CNTNAP2, DECR2, SDCCAG8, DUSP14, LPCAT1, ARHGAP23, LSM14A, PARN, SLC12A7, PIGW, HLA-C, DAXX, RASSF7, GFUS, OCLN, CLN8, HLA-B, NMRAL1, IFNGR2, AKT3, SLC37A4, ZNHIT3, DDX52, CDK7, UTP4, METRNL, C6orf136, NAPRT, AGPAT1, KANSL1, SACK1H, ARHGEF10, TAPBP, WHR1, NOMO1, MARCHF8, CNOT3, RNH1, AATF, PDXDC1, CEP20, DDX24, SOCS7, DLG5, LSS, MYO19, SYNRG, ADI1, ACACA, CISD3, RBFOX2, MARF1, RAD17, DGCR6, COL5A2, SINHCAF, PLEKHM1, PHLDA2, GGNBP2, NAPEPLD, GSDMD, NBPF1, CCHCR1, CDIP1
Column: 12864_2019_5970_MOESM2_ESM.xls-Supp_Table_2-Unnamed_9

Genes (150): AHNAK, RPL11, SLC3A2, GAPDH, STC1, FBLN2, H2AJ, RPL18, CYP24A1, LAMA5, MT2A, TOMM5, CLDN7, CDH1, RPL8, LBH, DSTYK, HSPG2, SDC4, ATP9A, RAB25, ALDH3B1, MT1X, TRPV6, CELSR1, SRRM2, LAMB3, GID8, TMEM125, POLR2A, OGA, YDJC, FXYD3, KRT19, CSPG4, PTGES, MT1E, RBM38, ITGA6, CLU, ID3, PLTP, CST6, SDHAF1, NCLN, BSG, OGDH, ZCCHC7, SCARB1, GPNMB, BCAM, KDM5A, AGPAT2, SLC2A1, GJA5, SLC7A5, SLPI, LSR, B4GALT5, CDH3, CMTM4, CDT1, RPL9, GSN, KRT17, FKBP10, CST3, S100A9, PPL, SERPINH1, TXNIP, MT-ATP8, FUT8, RHOD, RPL35, UNC5B, LAMB2, NUP210, NPIPB3, CDK6, KRT15, FOS, RPS19BP1, PATJ, ITGB4, PCBP1, DSP, GRAMD2A, ARAP1, EPM2AIP1, TOMM22, MUC1, MED15, LRBA, PLXNB2, JUP, NPIPB4, CCNT1, RPL13, NDUFS8, RERE, UPK2, ABCA5, NECTIN4, LCN2, MFSD2B, GAA, S100A10, SLC2A3, GPC1, UPP1, JUNB, MSLN, GDF15, PLOD1, TCF3, MT1F, RPL24, LETMD1, MKNK2, ADGRG1, NDUFAF8, L1CAM, S100A14, FAU, MDK, ARFGAP1, BAZ2A, TIMP1, FAM234A, NFKBIA, TCEA3, GPX1, ZDHHC24, NECTIN1, TMSB10, MAP2K3, AGRN, TAGLN, LTBP3, EEF2, MVP, SLC38A10, DIP2B, SPINT2, RPL32, CUX1, C3, KHSRP, ST14
Column: 12864_2019_5970_MOESM2_ESM.xls-Supp_Table_2-Unnamed_19

Genes (381): CYP1B1, CPNE8, PPP4C, TAMM41, ANP32E, PRKAA1, CDC50A, MYL12A, ADAM9, ABCG2, AREG, CRY1, PNO1, NT5E, NIPAL1, NAA50, ACAA2, GART, CCT2, PSMC2, ARSJ, ABCE1, C1GALT1C1, HIGD1A, ATP5F1A, HDAC1, MLLT11, SUV39H2, PSMB6, RAN, ANKRD1, NIPA2, PCMT1, PSMD2, LRR1, CNN3, DYNLT1, CA2, PSMC1, KPNA2, ADSL, MRPS7, KLHL5, SLC71A1, SOAT1, CD55, GRPEL1, IDH1, SELENOH, CCNG1, LIN7C, SDHC, CCDC9B, NDFIP2, MOCS2, TEX30, CBX6, SDHD, CNIH4, DKK1, SNX4, CARMIL1, RPS2, DIO2, PRKRA, BZW1, MYC, GSTT2B, ACADM, TGDS, HIF1A, SNRPA1, SQLE, PSMC6, PITPNB, ACAT1, UBE2S, RAB18, CALM2, SLC39A10, GLUL, AP3M1, ACTR10, MGST1, ALDOC, TSPAN12, CCN1, LYPD6B, PLS1, RPL15, PTGER4, REEP3, PRDX3, LSM5, HMGA1, PFN1, TVP23B, BABAM1, VPS26A, PIGH, DCPH1, TSPYL1, STRN3, DDX1, PLK1, ZWINT, MCU, GSTM3, AXL, NRP1, ALDH1A3, SNRPE, GAL, TIGAR, NBPF14, STARD4, RAP1B, ASPH, TRIP13, MMADHC, SDCBP, MTX2, GALNT3, AP2S1, LIPA, GTF2H2C, PPA2, SDHB, UBE2J1, UFD1, JKAMP, DBI, PPT1, AMD1, CCN2, EIF4G2, RRM2, LDHA, SF3B4, FOSL1, RYBP, ANXA3, FADS1, PDHB, TPMT, DARS2, LDLR, SLC38A2, ARPC5, RPS26, FAM3C, SELENOT, BAG2, ACTG1, LMBRD1, KIFBP, EIF4EBP1, ATP5MF, EED, PMPCB, SLC30A9, TARS1, AMIGO2, MET, VBP1, POLR2C, SELENOW, MAPRE1, OSTC, MRPL36, RPL36AL, COPS8, ZW10, BORA, PPP1CB, TIMM17A, PPIF, CDKN3, SC5D, NCOA7, RPL41, CD46, LRRC40, TUBA1B, PHLDA1, VRK1, ICA1, SEC22B, SEC23A, PSMD14, TNFRSF12A, C1QBP, CAPZA1, HLA-DRB1, DUSP4, TWSG1, CHAC2, THOC3, GLO1, QTGAL, TMEM267, SNRPG, DHCR7, HMGCR, F3, SMN1, TDRKH, CLIC4, CLPTM1L, TPD52, ING3, BDNF, NAMPT, PBK, RGS2, GMFB, NAA20, ZWILCH, SERPINE2, TXNDC9, ERAP2, PSMD1, LAMP2, PHACTR2, UAP1, POLR2E, ME1, MT-CO3, EIF4E, PGAM1, HERC4, ADK, ANXA2, TMEM38B, UBE2N, ORMDL1, NTF3, HERC2, TIMCC, MEST, ARHGAP29, GHITM, UNK, EIF5A, EREG, MAD2L1, PHB1, FAN1, TSEN15, CDC26, TXNRD1, PCMTD2, RPL7, HACL1, RAB5C, CAV2, EEF1D, TMX1, IDI1, NCAPG2, DAP3, ACLY, FDPS, SAR1A, GSKIP, TAF13, SEH1L, ANXA1, SANBR, ACAT2, SDHAF3, CHD1L, EFEMP1, MT-ND3, CCNC, ANLN, ADD2, EGR1, ABCF2, PDIA3, CHORDC1, FTH1, NCEH1, ZYX, PRMT1, PLAUR, NDE1, TFB2M, MTMR6, CYRIB, PAK1IP1, PAN3, PEX19, CYCS, PLK2, GTF3C6, IL6, BMERB1, PSMA4, TOMM40, NDUFA5, CFL2, CSE1L, ANXA8, GPX3, SELENOF, RHEB, TMED2, NT5C2, RIDA, CKS1B, MPHOSPH6, API5, SLC39A1, JMJD6, PFKFB2, LPCAT3, DDX3X, SRGN, CACYBP, PHF19, MPC1, HIPK3, DEPDC1B, COXFA4, CYFIP1, BROX, NCOA4, SCD, ALPP, PTP4A3, NUDT19, TIMM23, POLR2K, PDIA6, GLA, ARL4A, THAP5, PSAT1, TMTC3, CCNH, FKBP1A, MSMO1, NKX3-1, PCGF2, IARS2, CFL1, YWHAH, TFRC, VDAC3, PRSS21, PPARG, DUSP1, MOB1A, TOR1AIP1, CYB5R4, FH, DDAH1, RSU1, ARHGDIB, SPAG5, CYBA, ZDHHC6, VDAC2, UBE2V2, NUP88, BRIX1, SUCLA2, CCT4, DLD, H2AZ1, CLDN1, C4BPB, ORC3, GOT1, FDFT1, EXOSC8, ZNF251, YWHAQ, SRP9, INSIG1
Column: 12864_2019_5970_MOESM2_ESM.xls-Supp_Table_2-Unnamed_28

Genes (46): PDGFA, APP, RPS28, RPL26, NFE2L3, TMEM45A, CALR, FAM228B, TRAPPC12, GOLGA6L9, SLC38A6, MICOS10, NF1, FLYWCH1, TNRC6B, SLC16A14, RAB11FIP4, TMEM212, PARP14, DHRS11, TARBP1, LRRK1, PET100, UBN2, RPLP2, ASTN2, PPIP5K2, HNRNPL, SULT1B1, CRIM1, ZNF780B, RHBDF2, CEP126, RILP, MAB21L3, BRAF, MT-ND4, IFI6, ARL17A, GTF2H2, CFAP54, CFLAR, NFE2L1, ARGLU1, BMP7, PCF11
Column: 12864_2019_5970_MOESM2_ESM.xls-Supp_Table_3-Supp_Table_3_Key_DEGs_of_sub_of_KYSE-180_12Gy

Genes (17): AKT3, LAMB3, NFKBIA, ITGB4, CFLAR, CYCS, GAPDH, HSPG2, LAMA5, BRAF, S100A10, S100A9, RHEB, ITGA6, S100A14, SDC4, LAMB2
Column: 12864_2019_5970_MOESM2_ESM.xls-Supp_Table_7-Supplementary_table_7_qPCR_primer_sequences_of_mRNA

Paper: PMC6659267
